Paper: PMC7403663
Gene lists read by software from the paper's tables and supplementary files (Rummagene). Names were converted to human gene symbols, whatever the organism studied; row order is not kept.

Column: CTM2-10-e99-s001.docx-1-Gene
Caption: Supporting Information  Click here for additional data file
Genes (17): BMPR1B ACVR1B TGFB2 ACVRL1 TGFB3 BMPR1A TWIST1 TWIST2 VIM TGFBR1 ACTA2 SMAD4 GAPDH ACVR1C SNAI1 ZEB1 KLF4
